Paper: PMC8796496
Source: Rummagene, which extracts columns of genes from supplementary tables. Genes are given as human symbols even where the study used another organism, and not in the table's order.

Column: 12943_2022_Article_1508.nxml--M6A_associated_molecules
Caption: changes upon external cues, thereby providing promising biomarkers for clinical diagnosis, treatment and prognosis [**1**]  The clinical application of m6A and PCDFTOMETTL3 and IGFBP2METTL3 and YTHDF2HNRNPCMETTL3METTL14WTAPYTHDF2ALKBH5ALKBH5And YTHDF2M6ARBM15M6A writers
Genes (8): ALKBH5 FTO HNRNPC METTL14 METTL3 RBM15 WTAP YTHDF2
